Paper: PMC4619470
Source: Rummagene, which extracts columns of genes from supplementary tables. Genes are given as human symbols even where the study used another organism, and not in the table's order.

Column: 13041_2015_161_MOESM2_ESM.csv--hsa-let-7f-5p
Genes (50): ATPAF1, BACH1, BEND4, C1orf21, CLCN5, COXFA4, DCLRE1B, DIAPH2, DORIP1, ERO1A, FIGN, GATM, GDAP2, GPR26, HDX, HMGA2, IFT56, IGF1R, LIMD2, LIN28B, MBD2, MFSD8, MIB1, MMS22L, NAA30, NAP1L1, NIPA1, NR6A1, NYNRIN, ONECUT2, PARD6B, PAWR, PDE12, POU2F1, PRLR, PRTG, PXT1, RIMOC1, SFMBT1, SLC5A9, SMARCAD1, SMC1A, SREK1, STARD9, TRIM71, USP38, USP44, XKR8, YOD1, ZNF275

Column: 13041_2015_161_MOESM2_ESM.csv--hsa-miR-4299
Genes (50): AP3M2, ARHGAP32, ARK2C, ATP9A, ATXN1, CERT1, CLIP1, COX7A2L, DIP2C, EPB41, EPHA4, ERC1, FAM216B, GALNT10, GALNT6, GGA3, GPATCH2L, GPR85, IRAG1, KLHL6, LIN7A, LRRC55, MACC1, MACF1, MAPDA, MIMS2, MTCL2, NKAIN1, NLGN1, NOL4L, NSFL1C, PCYT1A, PDCD2, PDIK1L, PGAP1, POU3F3, PRKCA, RBM25, SARM1, SEC63, SLC22A23, SLC24A4, SLC35B4, SLIT3, SRRM4, STAT5B, TMEM132B, TMEM178B, TNRC6B, TRIM24

Column: 13041_2015_161_MOESM2_ESM.csv--hsa-miR-4649-5p
Genes (30): C1QL4, CAMK1G, CAMSAP1, CDC50B, CREB3L2, DCLK1, DLG4, DYNLRB1, EARS2, EPHA4, HS2ST1, MAP1A, MBOAT2, MIDN, MIGA2, NOL6, P2RX3, POFUT2, PTGDR2, PTGFRN, R3HDM4, ROBO2, SET, SNX11, TOLLIP, TPPP, TRPM8, TUBB, WWC2, ZNF385A

Column: 13041_2015_161_MOESM2_ESM.csv--hsa-miR-663b
Genes (49): ADRA2A, AMZ1, ATP11A, ATP6V0A2, ATRNL1, AVL9, CCDC43, CLCN5, CMC1, DCX, DERL1, DRC5, EHD3, ERICH3, FREM1, GRHL2, GZF1, ICMT, INKA2, ITSN1, LMX1B, MIB1, NCS1, NIPSNAP1, NPTXR, NTNG2, OLFML2A, OPHN1, PAFAH2, PALM2AKAP2, PAX5, PPP1R12B, PRKAB2, RAB11FIP4, SHROOM3, SLC6A20, SMPD3, STXBP5L, TAOK1, TBC1D16, TNFSF11, TNS3, TTC28, UNC45B, URB1, USP47, VCPIP1, WDR48, ZNF436
